Source: Rummagene, which extracts columns of genes from supplementary tables. Genes are given as human symbols even where the study used another organism, and not in the table's order.

Genes (25): FCN1, FCN2, NOD2, TLR2, NOD1, CD14, MARCO, TLR5, AIM2, PTX4, COLEC12, CLEC4E, TLR9, TLR6, MRC1, PTX3, TLR3, ARHGEF2, TLR7, TLR8, TLR4, SAA1, MBL2, TLR1, CLEC7A
Column: v1.xml-Table_1-Gene_ID

Paper: PMC5821569
